Gene lists read by software from the paper's tables and supplementary files (Rummagene). Names were converted to human gene symbols, whatever the organism studied; row order is not kept.

Genes (7): RPS3, NDRG1, AP2B1, LGALS1, NUCLEOLIN, HIF1A, LOX
Column: biology-10-00378.nxml--Gene_Symbol
Caption: fold change of the genes involved in the hypoxia-related gene set are shown in **Table 1**  The expression of the specific genes in the hypoxia-related gene setUBE2HENOSF1KPNB1KCNMA1HNRNPCBNIP3LGPR39

Genes (7): KCNMA1, BNIP3L, HNRNPC, ENOSF1, UBE2H, KPNB1, GPR39
Column: biology-10-00378.nxml--Gene_Symbol_1
Caption: fold change of the genes involved in the hypoxia-related gene set are shown in **Table 1**  The expression of the specific genes in the hypoxia-related gene setUBE2HENOSF1KPNB1KCNMA1HNRNPCBNIP3LGPR39

Paper: PMC8146699
